Paper: PMC8803157
Gene lists read by software from the paper's tables and supplementary files (Rummagene). Names were converted to human gene symbols, whatever the organism studied; row order is not kept.

Column: v1.xml-Table_2-Gene
Genes (22): CDH1, BMPR1A, RAD51D, RAD51C, APC, PMS2, SMAD4, NBN, MLH1, STK11, BRCA2, MSH2, CHEK2, PALB2, MSH6, PTEN, BARD1, ATM, TP53, BRCA1, BRIP1, EPCAM
